Paper: PMC5649134
Source: Rummagene, which extracts columns of genes from supplementary tables. Genes are given as human symbols even where the study used another organism, and not in the table's order.

Column: Table_5.XLSX-Orthologous-upreg-Unnamed_1
Caption: Click here for additional data file
Genes (600): KRT31, CEBPD, DCK, TLR3, SLC16A3, RASGRF1, DNAJB5, MTHFR, NUDT17, EDNRB, LARP1, RBPJ, TANK, CCDC86, NOD2, IFNB1, PTPN12, TGM2, COL11A2, IFT57, TRIM13, PPP1R12B, RAB10, TNIP1, ISG20, TNFSF15, C3, JAK2, SLC13A3, KREMEN1, WDR37, IL1RN, HEG1, ALPK2, LMO4, HVCN1, CD300E, SLC25A25, BMPER, PNPT1, NOTCH2, TNFAIP6, PLEKHA4, PTGES, NOS2, MMP25, SEMA4A, AGRN, ETNK1, SLC31A2, IRAK3, OASL, HK2, PIK3R5, GDA, RAPGEF2, TAP2, STX11, DCBLD2, PGLYRP2, IL1B, GCA, ADORA2A, TNFRSF1B, ADM, LILRB4, PLEK, HCAR2, CXCL1, ABCC1, COL19A1, RASGEF1B, MEFV, FOXL2, OAS3, NAMPT, EHD1, PPFIBP2, SLCO4A1, CYSLTR1, PILRA, KCNA3, PGS1, CHIT1, HES2, C1QTNF7, RAB20, CASP4, HERC5, GEM, MFAP3L, CALCRL, GSG1, CRLF3, HCK, RHBDF2, PIK3CG, HAS1, PRSS22, ASS1, SERINC2, GSR, SLCO3A1, PI4K2B, PARP14, LZTFL1, SOCS3, WNT6, IL18, C1R, ADGRG6, EDN1, TOR3A, PLEC, CD200, CCL17, IRAK2, GPD2, MLLT6, PDPN, DUSP2, SBNO2, ARHGAP26, CH25H, LYN, NCOA7, DNMT3L, RIPK2, OLR1, SH3BP4, CISH, PARP8, DCP2, XKR8, NECTIN2, EPSTI1, UPP1, LY75, LCP2, IFI35, TMEFF1, MMP13, SLFN12, S1PR3, MX2, DENR, RTN2, PSMD10, FPR1, MAPKBP1, PARP12, CD40, WDFY2, ZCCHC2, LANCL2, LIPH, LPCAT2, IKBKE, MRPL52, VTI1A, SUSD2, TNFSF10, CCL22, CPD, CP, COL27A1, FOXI2, IL12A, TNFSF9, NRG1, CAPNS2, ADGRB1, MARCKSL1, MMP9, CLIC5, ZC3H12A, CCDC50, RASSF4, XIAP, NFKBIZ, TLR1, TNFRSF14, EXT1, UST, RSAD2, USP25, UNC5C, LRRC4, MAPKAPK2, ELL2, IL4I1, TMTC2, IL6, DTX2, JAG1, GAS7, STARD7, JDP2, CD38, RNASET2, FLRT3, NLRP3, UBE2F, KPNA3, SLC2A6, PFKL, IGF2BP1, FOSL2, ZC3H12C, CCL7, SLC39A14, ETV6, CUEDC1, TNF, TIPARP, SOD2, ZDHHC18, HIVEP2, AMBP, PLAGL2, IL36G, DGKH, GCH1, LANCL3, TNFAIP3, CTNND1, SYNPO2, ZBP1, MYADM, HTRA4, MAPK11, CASP7, CD247, TRIP10, IFIT2, SH3BP5, P2RY2, ARL5C, EBI3, ARHGEF10, SASH1, PFKFB3, ITGA4, RNF31, SKIL, GPR18, CEBPB, PIM1, BTG2, SLAMF1, FNBP1L, FCHSD2, SLC11A2, FSD1L, TBX3, IL27, PROCR, CRIPTO, MGAT4A, ADAMTS7, GBP5, TNFAIP2, STK40, PPARD, CD69, CEP350, BATF2, SAV1, IL1A, ID3, CDC42EP2, CFB, FBXO39, NFKBIA, PSMA6, MTMR7, NUPR1, DISC1, FABP2, LUM, CXCL5, GADD45B, NT5C3A, SRC, CEMIP2, SLPI, ADGRF1, TRIM21, MAP3K8, RELB, ADORA2B, CXCL10, ZDHHC2, RNF19B, VCAM1, SPATA13, PTPRJ, IGF2BP2, TRAFD1, CAV1, PIM3, BIRC3, SDC4, ITGB8, PNP, AFF1, CCL19, SOCS1, PAG1, STAT2, SLC31A1, TOR1AIP2, FOXP4, EIF6, PILRB, CLEC4E, CDK6, IL19, EZR, TRPS1, PARP9, SLAMF7, TLCD1, ACOD1, MALT1, ETS2, ARID5A, CXCL9, GMFB, ITGA9, AZI2, CSRNP1, SLFN5, MEOX1, SMPDL3B, ALPK1, SAA2, PDE4B, DOCK4, SYNE2, SLC28A2, SAA1, GPR132, NFKB2, GRAMD1A, PIK3AP1, ICOSLG, ORC4, HRC, GPR85, PLAUR, PLA2G4A, SLC25A37, RAC2, PSTPIP2, ALAS1, FABP3, CFLAR, ITGAL, ZEB1, RTN1, LCN2, IL13RA1, LAD1, MITD1, ISG15, FCGR2B, HIVEP3, MMP14, BATF, USP18, RAF1, PHF11, PVR, NCK1, F11R, RND1, RABGAP1L, CERS6, NFKB1, LRCH1, BPI, SLC7A11, CLCN5, SP6, DPYS, STARD5, LTA, IL20RB, NFIL3, SNX18, IL15RA, ARL5B, GBP4, SLC12A4, PTX3, CBX1, KMT5A, COL2A1, CEACAM19, TFEC, GPR82, SRXN1, DDHD1, MED13, SERPINC1, CXCL2, RNF125, TBC1D2B, UNC93A, ATP10A, RBPMS, LDLR, CHGA, FLT1, FAM3B, F3, NR3C1, BCL3, ZSWIM4, CSF2, TAP1, IRGQ, PPP1R15B, MOCS1, IFI44, MTDH, PADI6, GPR84, NFKBIB, PIM2, ZNRF1, PDE10A, AGO3, STK35, IL17RA, RASGRP1, ENPP4, RAPGEF5, EPHA4, CCL3, NFKBIE, SAP30, KCTD12, SCUBE1, MON1B, OSBPL3, AGTRAP, SEMA4C, ABCC5, INPP5B, PCGF3, ABTB2, MOB3B, MYCL, ADAMTS4, SLC25A22, CCL2, FREM2, F10, FZD1, OXSR1, AGPAT4, SPRED1, GFI1, KPNA4, SLA, CD14, CCR7, STAT5B, FNDC3A, CDKN1A, ABHD8, CACNB3, DUSP16, INHBA, SLC15A3, TRPC3, IFIT3, PLSCR2, LHX2, RNF24, RNF19A, CCRL2, DAAM1, IL12B, ST3GAL3, ACVR1B, PLPP1, SLC6A12, GPR141, IL36A, TLR2, RFFL, CCL4, TREM1, LRRC8C, SAMD9L, SLC49A3, ZFP36, HP, SPIC, IL15, STARD4, SERPINB2, AEBP2, MXD1, POU2F2, VASP, FBXL5, RHBG, TIMP3, RIOK3, AOAH, SOWAHC, ACSL1, DLGAP3, CBL, SP100, ARG2, C1QTNF9, ORAI2, GBP2, RHBDL3, MSR1, FNDC7, FAS, GCNT2, SNN, POFUT2, DST, MARCO, TREML4, SOAT1, ST7, MAFF, ICAM1, CCL5, PHLDA1, TLNRD1, NOTCH1, ADAR, TRIM34, TUT7, GFPT2, SCN1B, RIGI, SLC7A2, IFNG, RAB11FIP1, MDM4, RLN3, IL10, RAB32, TRAF1, CLEC5A, SAMSN1, FGF23, TMOD3, NR1I4, MCOLN2, CLIC4, TENT4A, PGLS, MX1, AMPD3, GCLM, TNFSF4, SNX10, UBE2E2, CD274, RNASE10, CLCF1, ST3GAL1, UBQLN1, C1QL2, IFIT1, RHOU, ACP3, PTGS2, HSPA1A, P2RX2, GBGT1, FLNB, OAS2, CYBB, IER3, MMP3, ITGA5, CDKN2B, CCL20, TXLNB, LRRC25, EIF2AK2, TREX1, BCL2L11, KIF3C, KLF7, AHR, IFIH1

Column: Table_5.XLSX-Orthologous-upreg-Unnamed_4
Caption: Click here for additional data file
Genes (608): MAP3K8, NECTIN2, CALCRL, LUM, RASGEF1B, GPD2, TIPARP, NT5C3A, CASP5, IL12B, GCNT2, POU2F2, ZBP1, IFI35, DDX60, LTA, SACK1A, TIMP3, FREM2, DISC1, SLC16A3, COL2A1, RNASET2, CCL19, ARPIN-AP3S2, RHOU, ICOSLG, SLCO4A1, MAB21L3, CPD, PAG1, TNFRSF1B, CLEC5A, UNC93A, CD274, KLF7, LYN, CD300E, PSMD10, SLC49A3, IL27, PTPN12, RAF1, TREM1, TMEFF1, MDM4, ADORA2A, BPI, PNP, NFKBIB, ARHGAP26, RHBDL3, RIOK3, VTI1A, BTG2, PLAGL2, PIK3AP1, MMP3, SYNE2, GPR141, PFKFB3, ACOT9, GBP2, PLEKHA4, SERPINB2, SLPI, SAV1, GBP4, NOS2, RABGAP1L, DCK, RNF31, FLNB, SLC31A2, RASGRF1, ADGRG6, TNFSF9, TAP1, CXCL10, C1QTNF9, SLC15A3, WDFY2, SLC4A7, TXLNB, GEM, BCL2L15, MMP14, DDHD1, SLC13A3, ZNF558, PPP1R15B, CD40, SLC6A12, CLEC4E, XKR8, TNFSF10, FAS, RHBDF2, PSTPIP2, ARHGEF10, MMP9, TGM2, C9orf72, HPR, RFFL, RALGAPA2, ITGA9, RAPGEF5, BCL2L11, IFNB1, SCD, HVCN1, MSR1, MAFF, ZSWIM4, TRIM13, IL13RA1, KIF3C, FNBP1L, GBP5, DUSP2, SLC28A2, TRPS1, MYADM, ARID5A, STX11, GPR132, CD200, CLCN5, TNFAIP3, CA2, HTRA4, P2RX2, AGO3, IRGM, TLR1, SAMSN1, MTDH, EDNRB, SCN1B, NCK1, SASH1, RARG, FSD1L, ST3GAL3, SLFN11, DNMT3L, SOCS3, GPR82, MX1, ABTB2, SLC2A6, CCRL2, EPHA4, EXT1, DLGAP3, ADM, TOR1AIP2, JAK2, TUT7, ADAMTS4, NR3C1, INHBA, NUDT17, RBPMS, SLA, LZTFL1, GFPT2, PHLDA1, LRRC4, SMPDL3B, PYHIN1, CRLF3, IL36A, SP140L, CSTA, C1QTNF9B, BATF2, CD69, IFNG, PIM3, ZC3H12C, MT1X, TANK, TAP2, DST, SLC12A4, PIM2, USP25, CDC42EP2, SLC7A2, HK2, JAG1, ARPIN, ARL5C, TLNRD1, FAM241A, IL6, NRG1, RASGRP1, CASP4, UBE2F, CEBPB, ISG20, OR14A2, F3, RTN2, HIVEP2, PI4K2B, TRIM21, SP6, ZDHHC18, TRAF1, CHIT1, ZC3H12A, ABCC5, DTX2, DGKH, IFIT3, RTN1, IL4I1, MON1B, TRAFD1, HEG1, GCLM, CYBB, CISH, KRT33B, RNF125, PLAUR, NFKBIA, SLC25A22, CA13, IL1A, FOXP4, FCGR2B, CD14, RAB11FIP1, TREML4, TMTC2, FZD1, LANCL3, ZCCHC2, CCDC50, VASP, FLVCR2, NFKBIE, SH3BP4, SLCO3A1, STARD5, SEMA4C, FLT1, CFB, LY75-CD302, PPARD, PLA2G4A, KCNA3, IL18, TNFAIP6, NOTCH1, MAPK11, MAPKAPK2, CDKN1A, PTPRJ, HP, LHX2, NFKB1, F11R, LNPK, PARP12, CRIPTO, ADGRB1, CCL2, COL27A1, C1QL2, TLR2, ARL5B, TNFSF4, RAPGEF2, AOAH, STAT5B, MPEG1, SLFN5, GCA, ISG15, CYSLTR1, BCL2A1, SKIL, PLPP1, F10, PIK3R5, LCN2, NOTCH2, MXD1, CCDC86, OAS2, SP100, IL36G, SEPTIN11, KMT5A, IL1B, OAS3, STK40, PROCR, PNPT1, LCP2, FCGR2A, LARP1, PILRA, HCK, HAS1, CSF2, SLC25A25, CLEC4A, UBE2E2, CFLAR, GK, ITGB8, IL17RA, AZI2, TNFAIP2, LANCL2, SUSD6, FABP3, MTHFR, AHR, MMP25, C1QTNF7, IL19, TRIP10, PPFIBP2, ACAT2, ABCC1, CDKN2B, UNC5C, CLIC4, MGAT4A, TNFRSF14, GPR84, GPR85, STARD4, RAB10, PLET1, RHBG, GBP7, KPNA3, GDA, DENR, TNFSF15, EHD1, KRT33A, TMOD3, ITGA4, ITGAL, LRCH1, PILRB, TRPC3, MMP13, SAMD9L, LRRC8C, HRC, SLFN13, AMBP, MATCAP1, CCL20, PSMA6, RIPK2, ADORA2B, SLC39A14, CHGA, FCHSD2, C19orf33, TNF, FABP2, BMPER, IL1RN, IFIH1, CCL8, DOCK4, IRGQ, ELL2, ABHD8, ACP3, LAD1, FGF23, IFIT1B, TOR3A, RNF24, RAB20, GBP6, ST3GAL1, RIGI, ETNK1, DUSP16, ILRUN, DNAH8, ADAR, HIVEP3, CXCL5, LMO4, RNASE10, DAAM1, SOAT1, RSAD2, TBX3, PFKL, CEMIP2, PDE10A, ZFP36, EIF2AK2, FNDC7, CH25H, SPIC, IFIT2, SDC4, SLAMF1, PIM1, MFAP3L, STAT2, PLEK, CXCL6, ALPK1, WDR37, PGLS, NFKBIZ, RASSF4, PTGS2, FBXL5, AGPAT4, NFKB2, NFIL3, CCL7, CAV1, IL15RA, HSPA1A, IRAK2, ACOD1, MAPKBP1, SLC11A2, LY75, IL10, IER3, TLR3, GRAMD1A, GSR, OXSR1, PDE4B, STARD7, RAB32, GBGT1, PGLYRP2, SNX10, MARCHF1, AMPD3, STK35, SERINC2, DPYS, TNIP1, PCGF3, OR4C5, CCR7, KRT34, RAC2, P2RY2, SPATA13, SPRED1, IL15, CP, SAP30, GSG1, TCP11, PARP14, PGS1, ZNRF1, ENPP4, FOSL2, KPNA4, FOXL2, NUPR1, SLFN12, CD38, MARCO, FLRT3, BCL3, MCOLN2, GFI1, WNT6, SH3BP5, OSBPL3, PPP1R12B, TBC1D2B, RELB, IFT57, COL11A2, RLN3, MARCKSL1, CASP7, BATF, PTX3, PDPN, MRPL52, CLCF1, ALAS1, SLC7A11, ADGRF1, IGF2BP2, GAS7, OR52M1, TLCD1, MEOX1, C3, IL12A, AFF1, FNDC3A, PARP9, MYCL, UBQLN1, VCAM1, IFI44, TREX1, CEP350, IFI16, MALT1, DNAJB5, ETV6, CCL17, ADAMTS7, ARG2, ICAM1, CEACAM19, RND1, PIK3CG, CXCL9, SCUBE1, PHF11, ALPK2, CBL, SLFN12L, DCBLD2, DCP2, GADD45B, CACNB3, C21orf91, COL19A1, FBXO39, C12orf75, POFUT2, KREMEN1, LIPH, LRRC25, PARP8, NCOA7, GCH1, SLC31A1, LDLR, EBI3, BIRC3, CAPNS2, UPP1, ITGA5, CD247, ACVR1B, GMFB, SEMA4A, SYNPO2, ACSL1, IRAK3, CCL22, KRT31, SRXN1, UST, OLR1, PRSS22, IGF2BP1, HES2, SOCS1, MITD1, ZDHHC2, HSPA1B, MTMR7, CTNND1, AGTRAP, EDN1, CUEDC1, ATP10A, ST7, FPR1, CLIC5, SLC25A37, ZNF263, SNN, ID3, FOXI2, SRC, PTGES, OASL, INPP5B, MOCS1, ETS2, OAS1, C9orf43, EPSTI1, SLAMF7, SUSD2, SERPINC1, GPR18, AEBP2, LRRC75A

Column: Table_5.XLSX-Orthologous-upreg-Unnamed_5
Caption: Click here for additional data file
Genes (631): CXCL10, TAP1, CLCF1, IL27, MT1X, ADORA2A, MMP9, CD247, BCL3, MAPKAPK2, ITGAL, C1QTNF9, SASH1, FOXI2, RAPGEF5, SLFN12L, SH3BP4, PILRA, MAFF, CFLAR, TNFSF15, DNAH8, TUT7, DOCK4, FPR1, SH3BP5, TIMP3, CD274, ZNFX1, PARP9, VASP, SUSD2, GPR18, BPI, MYADM, CLEC5A, ZC3H12C, PDE10A, STARD5, IKBKE, SLCO3A1, ZNF263, HVCN1, FLNB, NFKBIA, TGM2, SLFN11, UBQLN1, COL11A2, KRT33B, PGS1, WNT6, GCA, PRAG1, LNPK, ACP3, PROCR, RNF24, PNPT1, KLF7, IL15, RSAD2, OR14A2, CUEDC1, STAT2, IL36A, TRPC3, CCDC50, LUM, USB1, RLN3, PTGES, TNFAIP3, ADGRG6, AHR, SCUBE1, PPARD, MMP25, AMBP, LANCL2, SEMA4A, ADM, PLPP1, MDM4, PHF11, PARP8, TNFRSF14, CCL22, TNF, P2RY2, P2RX2, ISG20, ZC3H12A, CXCL6, FCHSD2, HRC, SLPI, NFIL3, TLR3, TRAFD1, CEMIP2, MARCHF1, IER3, RHBG, FCGR2A, DLGAP3, CD200, CRLF3, ARL5B, VTI1A, CPD, PADI6, ID3, AZI2, DNMT3L, RIPK2, ITGA4, LRRC75A, SLC25A22, GRAMD1A, NUDT17, SOD2, ICAM1, TANK, MPEG1, CLEC4A, CCL17, ZCCHC2, CEP350, RAC2, PARP12, FBXL5, UBE2F, GCLM, RELB, GEM, INHBA, SKIL, PILRB, BTG2, PFKFB3, CEBPB, HCK, ETS2, KCTD12, UNC5C, LARP1, CLIC5, SLC49A3, IFI35, GBGT1, RFFL, KRT34, ABCC5, AGTRAP, IL1A, IFIT1B, MSANTD3-TMEFF1, GPR85, GADD45B, TNFAIP6, PCGF3, TMTC2, CBX1, SLA, MXD1, LRRC4, SRC, COL19A1, SLC7A2, FOXL2, FBXO39, UBE2E2, ELL2, DENR, GCH1, TNFSF10, ZNF558, CFB, OXSR1, SUCO, CP, SPRYD7, PPM1N, PPFIBP2, CLCN5, TBX3, CCRL2, ALPK2, MRPL52, GCNT2, SDC4, GBP5, FREM2, ACOD1, CD40, RASGEF1B, OASL, HSPA1B, ITGA9, PYHIN1, SLAMF7, CASP4, EDN1, MMP14, NRG1, MET, HEG1, PPP1R12B, HPR, IFNB1, MX1, CCL5, DUSP16, SP100, SERINC2, SRXN1, LRCH1, IFIT2, GPD2, RAB32, SLFN12, CCL4L2, KPNA4, PDE4B, SUSD6, PPP1R15B, ADGRB1, MOCS1, SLFN13, PLA2G4A, GK, TAP2, TRIM5, PI4K2B, C3, TMOD3, SLC28A2, RASGRP1, GFPT2, TNFSF4, BUD31, MAPKBP1, TREM1, RASGRF1, FOXP4, CCL20, MMP13, ADAMTS7, SCD, TXLNB, WDR37, DCP2, SLC31A1, SEPTIN11, SERPINB2, EPSTI1, CCL8, SLX4IP, SLCO4A1, IL17RA, MAPK11, POFUT2, ARHGEF10, CD69, SLFN5, MITD1, CYSLTR1, ADGRF1, AFF1, OR52M1, STARD7, ZNRF1, PSMA6, GBP7, ALAS1, IL13RA1, IFIT3, CISH, IL19, DGKH, SMPDL3B, CALCRL, SPRED1, CLEC4E, DNAJB5, CCDC86, GPR132, C1QTNF7, RNASE10, SPIC, LZTFL1, RTN1, ST7, ATP10A, SLC4A7, XKR8, CCL7, CHGA, WDFY2, TRIM21, RALGAPA2, PHLDA1, SLC12A4, BATF2, COL2A1, IL36G, HES2, TLR1, FNBP1L, PTPRJ, PARP14, IL4I1, IL15RA, KCNA3, RAB11FIP1, CD14, NCOA7, MYCL, FABP2, PLAUR, SLC25A37, HAS1, ACSL1, ORC4, ABRACL, TLCD1, LY75, TIPARP, IRAK3, ARHGAP26, ABTB2, RHBDL3, CERS6, FAS, CH25H, KREMEN1, EXT1, GSR, GDA, CD38, MARCKSL1, ZNF800, ZDHHC18, PGLS, IFNG, RBPMS, CCR7, CBL, SLAMF1, PLEK, HSPA1A, SYNPO2, GAS7, ARID5A, SPATA13, RHOU, RASSF4, RNF125, ABHD8, MSR1, PTX3, DPYS, FLRT3, HK2, SLC16A3, JAG1, NOTCH1, AEBP2, MGAT4A, RAB10, CDC42EP2, IL18, OSBPL3, CASP7, NT5C3A, F10, F11R, CHIT1, LY75-CD302, SLC25A25, IL10, TNFSF9, PIK3AP1, IL12B, RABGAP1L, ITGB8, DCBLD2, PIM2, SLC13A3, PNP, NOS2, ACVR1B, TNIP1, DTX2, PTGS2, ALPK1, SP6, CYBB, MALT1, SLC7A11, RND1, ENPP4, SLC31A2, GPR141, NFKB2, PGLYRP2, EHD1, MARCO, ST3GAL1, NR3C1, UST, NECTIN2, FLVCR2, CDK6, NCK1, SAMD9L, GFI1, IFIH1, SP140L, CSF2, SLC39A14, OAS3, MTDH, CA2, TOR3A, RNASET2, PFKL, ICOSLG, IRGQ, LRRC25, HIVEP3, EDNRB, TBC1D2B, MFAP3L, IL1B, LCN2, TCP11, PLEKHA4, SEMA4C, MCOLN2, LCP2, FCGR2B, AKNA, KPNA3, SERPINC1, OR4C5, C1QTNF9B, DDX60, MTHFR, ZBP1, CXCL5, LIPH, DUSP2, PTPN12, NOTCH2, PIM1, EBI3, SLC6A12, ISG15, ARL5C, BCL2L15, CCL4, ACAT2, UNC93A, DISC1, MTMR7, FAM3B, HP, FGF23, PIK3CG, CTNND1, PRSS22, RTN2, KIF3C, MON1B, MLLT6, STX11, ZDHHC2, IRAK2, LRRC8C, INPP5B, RHBDF2, IFT57, TREML4, OAS2, SNN, CCL4L1, IGF2BP2, AMPD3, MAB21L3, RIGI, KRT33A, F3, LYN, CAPNS2, C1QL2, CASP5, EPHA4, RIOK3, CSTA, PAG1, IL6, RARG, RAB20, PDPN, SCN1B, DDHD1, VCAM1, JAK2, KRT31, FNDC3A, LTA, ATAD5, IFI16, CACNB3, MEOX1, UPP1, GPR82, SYNE2, CA13, CXCL9, GBP2, FABP3, NFKB1, MATCAP1, GPR84, PIK3R5, GBP4, PIM3, HTRA4, NFKBIB, TNFRSF1B, CRIPTO, TRIM13, FSD1L, TNFAIP2, ITGA5, ACOT9, BIRC3, SOCS3, MMP3, SLC11A2, GMFB, RNF31, CEACAM19, SNX10, PLAGL2, AGPAT4, TMEFF1, FNDC7, SPPL2A, FLT1, LAD1, OLR1, EIF2AK2, IL1RN, LHX2, HIVEP2, KMT5A, CDKN1A, ETNK1, PSMD10, NFKBIE, TREX1, SAP30, AGO3, CGAS, POU2F2, ETV6, CAV1, TOR1AIP2, ADORA2B, BMPER, IGF2BP1, GBP6, LACC1, DCK, SAMSN1, SLC2A6, NUPR1, CD300E, USP25, SACK1A, DAAM1, RAPGEF2, IFI44, TLNRD1, PSTPIP2, RAF1, ADAMTS4, AOAH, CDKN2B, LMO4, ABCC1, TRAF1, OAS1, STK35, FOSL2, LANCL3, LDLR, ADAR, FZD1, GSG1, STK40, SAV1, IRGM, COL27A1, SOCS1, ZFP36, STAT5B, TRPS1, STAP1, TRIP10, BATF, MAP3K8, ST3GAL3, STARD4, SLC15A3, SOAT1, CCL19, ZSWIM4, DST, TLR2, CLIC4, NFKBIZ, BCL2A1, BCL2L11, ARG2, IL12A, CCL2

Column: Table_5.XLSX-Orthologous-downreg-Unnamed_1
Caption: Click here for additional data file
Genes (507): GTF2I, SLC7A4, GPT2, TNRC6B, TSPAN4, THSD1, ZNF219, POLG2, AMOT, LRRN3, TRIB3, VASH2, CELA1, TAB1, NUMA1, EYA4, CEBPA, MEF2C, FIGNL1, CIRBP, ASPA, CHEK2, BANK1, ARHGAP18, IRF2BP2, RAPGEF3, ADSS1, FRAT2, CRADD, ATP6V0D2, TRIM37, KLHL42, APH1B, CDCA7, MTX3, HIP1, SESN1, BOLA1, GDPD5, TUT4, E2F2, STXBP5, GPR160, TCHP, KIF15, SERTAD4, TBC1D4, GNA12, METTL27, APOBEC1, MLH3, CCPG1, KIF5A, GMPR, SATB2, TNS1, GCNT1, GPD1, SLC26A11, GPR162, FAT3, FBXL16, EYA1, NBR1, MIB2, XRCC3, TMEM158, ECHDC3, GLCCI1, PGM2L1, DYRK3, GPRC5C, DNAAF4, IRAG2, FMO5, ACOT13, GAB3, LRRC17, MTSS1, TMEM37, CERK, KIF20B, IQCE, IL16, ADRB2, PAOX, ARHGAP25, ACSS1, KCNJ16, SOX4, PELI2, LPAR6, FGD4, FBXO21, SSBP3, MAN2A2, SMPD3, LRRC39, LPXN, DOCK8, SNTA1, TPCN1, NEURL2, TBX6, MCM7, WEE1, TPRA1, POLR3G, HOXA7, LPIN1, HMGA2, SLC2A5, PPARG, RIN1, CASP9, PANK1, CGNL1, GMNN, GPR183, RAB4A, GAS6, EPS8, PDZD7, FRAT1, CDKN2C, MSH2, USP2, GYG1, NEDD4L, BCAR3, ARHGAP19, CARD11, ACP6, SH2D3C, PLXNA2, TSC22D3, SLC2A8, MICAL1, CBX2, KIFC3, TNFRSF21, TIMP2, CD180, ST6GAL1, SLC17A5, SIGIRR, SYNGR1, KYAT1, KIF5C, JMY, PDP1, CRYL1, FRY, SPEG, DDI2, POFUT3, DEPTOR, NFATC1, FOXRED2, CHEK1, TMEM141, ZFP36L1, NXPH3, B4GALT1, FADS1, WWC1, IL17RC, FBLIM1, VPS13C, MSRB2, LBX2, TLE1, MKNK2, EPAS1, BRCA1, PTPN22, NPHP1, PDCD4, PGBD5, BACH2, ID4, ACOT2, CDK20, BAIAP2, HDAC5, NFIA, PLEC, IER5L, CDC25B, DBP, SESN3, AGO4, LMO2, PDXK, HPGD, CBY1, TBC1D22A, WDHD1, MANBA, RASSF3, DNMT1, SRGAP3, NLRP10, PPFIA4, LRRC56, ATP23, DHCR7, NR1D2, H1-2, TMEM65, HTRA3, YPEL3, SMARCA2, SKI, B4GALT4, P2RX7, ESR1, CALCOCO1, SLC6A8, RGS1, EGR3, ANGPTL6, RAB11FIP5, CTDSP2, MAFB, PAQR7, TSEN2, ZFYVE28, XPR1, CEP164, TMEM154, USF2, GBA2, HACD4, CYP2S1, CRACR2B, GPR157, BMF, CTNNBIP1, DKK2, RAB3IL1, KIF3A, GALNT12, GANC, WDR19, MCOLN1, SNX30, SLC29A3, ZBTB38, ANGPTL4, KMT5C, SRL, LRIG3, PDGFC, DCHS1, RAB6B, IMPA2, HAVCR2, MBP, BBS10, MXD4, RGS2, STEAP3, CNR2, CDCA8, H2BC21, SOCS6, TBC1D2, GALC, SUOX, RNF144B, PLA2G15, RCBTB2, PLXDC1, MEX3B, CHST3, SIRT3, RGS18, CPEB3, IGF1, STX17, RTTN, NANOS1, GALNT15, UBE2T, TMEM184C, IFT74, TMEM64, METRNL, OPHN1, GLDC, GADD45G, ADD3, SUSD3, HYAL1, CD28, PCP4L1, MASP2, GET1, INPP5J, GPRC5B, ITGB5, NCAPG2, ARHGAP45, ATP5IF1, KLF2, EMC8, CXCR4, PTPN18, SETD7, DNAJC9, PSTK, FAABTP, HFE, PIK3R2, NIPAL3, GPR155, SLC25A13, TTC7A, CBX8, TEF, MAST1, ACAA2, MBD4, ING4, UNG, MKRN1, DIO2, THBD, ARHGEF6, TBC1D31, TBC1D16, AMACR, ARMC2, SLCO2B1, RHOD, SOD1, ARAP2, ANKS6, SIVA1, ITGA6, PCYT1A, MEF2D, GABPB1, TCP11L2, DGKG, ABTB1, WASF1, PRAM1, CHN2, SYNE1, PCK2, REV3L, RNASEL, NCEH1, PFKFB2, NFIC, PLEKHM1, DHFR, FBXO10, ARL11, RNF150, MFNG, SLC37A2, SCN3B, EPOR, GPD1L, ABCD2, CEP250, SNX5, CDC6, HS3ST1, CDK19, CDS2, KIF23, LYL1, GNPDA1, CD300A, ICA1, CBX7, STARD9, ZFYVE26, AQP11, NBEAL2, ACOX3, B3GNT8, NRP1, TMEM86A, ZFP30, ZNF250, SFI1, WWP1, PKIB, ALMS1, MNT, RASGRP3, PNPLA7, GOT1, DTL, HIBCH, GPR34, KLC4, TMEM144, PLXNB3, ANKMY2, BBC3, MAN1C1, GALNT9, EEF2K, CDCA7L, IL6ST, ARHGAP24, MAP3K12, SLC43A2, VAMP1, PASK, MOCOS, COMT, PHKA2, PLEKHG3, TMEM71, PLAU, TGFBR2, PKD1L2, TSPYL4, TNNI2, ZFAND4, CNNM2, SNCAIP, FGF11, ACOT4, GOLGA8A, CXCR3, TTC28, ABCD4, RWDD2A, SGSH, SEC22C, TFDP2, EID1, DNA2, KLF4, CLPB, MLST8, PRSS36, ZBTB20, SLC25A35, MCM2, C5AR2, TMEM18, DENND2C, KLHL21, IQGAP2, ARHGEF4, MCM6, HYI, ADCY7, PMP22, CELF2, ARVCF, GPR65, CELSR1, DNMT3A, HHEX, ACRBP, ENTPD1, CD93, MAP3K9, RASA3, KIFC2, H2AZ2, SLC45A4, PITPNC1, FBXO32, RAB19, SELENBP1, L3MBTL3, ZDHHC14, OXNAD1, CCND1, LAT2, MRGPRE, MOSPD1, ARMC9, P2RY1, MBNL1, ATP6V0A1, IVNS1ABP, CYP27A1, PGAP6, CAPRIN2, NFATC2, PADI3, HABP4, ACOT1, ERP29, MAP2K6, PRKAG2, ADCY9, EXO1, ASB4, TJP3, ALDH9A1, CROT, SNX33, SNX24, KAT6B

Column: Table_5.XLSX-Orthologous-downreg-Unnamed_4
Caption: Click here for additional data file
Genes (514): IVNS1ABP, ANGPTL4, MAFB, PLAU, ARMC2, ZGRF1, GNA12, ARVCF, CDCA8, TLE1, GALNT15, TRIM37, DHFR, KIF23, TSPYL4, RAB6B, ACOT4, CLMB, SLC6A8, SUOX, GPRC5C, CLPB, SLC25A13, GPR160, ADSS1, LPIN1, MKRN1, CXCR4, COMT, PNPLA7, NEDD4L, ANGPTL6, IER5L, H2BC11, MGMT, MCM6, TJP3, SLC2A5, NPHP1, DTL, SFI1, TMEM71, TBC1D4, SNX5, SOX4, CDKN2C, HIBCH, TMEM158, TMEM144, CDS2, HDAC5, MICAL1, SH2D3C, P2RY1, IRAG2, CTNNBIP1, CHST3, MTSS1, PCYT1A, PDCD4, CDIN1, ING4, RNF150, SNX24, XRCC3, PIK3R2, ZFYVE28, ENTPD1, WEE1, SOCS6, MKNK2, CCPG1, EYA4, ARHGAP45, TFDP2, ABCD2, FBXL16, TMEM86A, PANK1, SOD1, SUSD3, PPFIA4, TBX6, C1orf21, SH2D1B, PCK2, CTDSP2, GPD1, NR1D2, MSH2, ABCD4, AQP11, IL16, FADS1, XPR1, CEP131, NUMA1, SIRT3, RTTN, TEKTIP1, GLCCI1, USF2, RASSF3, MBP, KCNJ16, NBR1, SEC22C, SLC7A4, SLC17A5, APH1B, HFE, SETD7, RGS1, C5AR2, HHEX, CDCA7L, NEURL2, CRYL1, ICA1, TMEM273, CBX8, CARD11, IGF1, B4GALT4, ZFP30, HS3ST1, DHFR2, RAB11FIP5, C19orf47, ACP6, HOXA7, CD180, DNAJC9, KIF5C, ECHDC3, CCND1, SYNE1, TNFRSF21, CRADD, ANKS6, AMOT, LRRN3, KMT5C, SLC2A8, ARHGAP19, RIN1, CEP164, GPR155, MASP2, SLC37A2, PLXNA2, ALDH9A1, ACAA2, LRRC56, TUT4, SMPD3, PDXK, ZBED8, MFNG, THSD1, ADGRE5, USP2, NFIC, KIF15, DNMT3A, ACOT2, PLEKHM1, PITPNC1, SELENBP1, IQCE, B4GALT1, PMP22, VAMP1, BRCA1, GYG1, MXD4, CNR2, WWC1, PDZD7, LMO2, KIAA0513, SMARCA2, OXNAD1, ANKMY2, C6orf132, GALNT12, ATP6V0D2, E2F2, CRACR2B, GPD1L, WDR19, TSPAN4, EPS8, CELSR1, FBXO10, SMAGP, GABPB1, HTRA3, MTX3, DHCR7, CDCA7, SLC25A35, TMEM154, CEBPA, TNNI2, IL6ST, MRGPRE, ZFYVE26, ADD3, ACRBP, ACSS1, EPB41L1, FAABTP, CGNL1, ARHGEF4, POLR3G, DCHS1, IFT74, HYAL1, ZFP36L1, CXCR3, SLC43A2, EYA1, PLXDC1, KIAA0930, GAS6, METTL27, ZNF250, PHKA2, MEF2D, IL17RC, KIFC3, SGSH, KIF3A, RAB4A, PSTK, L3MBTL3, C8orf82, RHOD, TBC1D16, DGKG, VSIR, MRNIP, ACOX3, P2RX7, MAN2A2, ASB4, SNCAIP, RASGRP3, ARHGAP25, PADI3, ITGB5, DYRK3, PGCKA1, MAP3K12, NBEAL2, FGD4, BANK1, ARMC9, CFAP418, PASK, PTPN18, MIB2, SLC29A3, BACH2, LRRC17, SKI, ZNF219, ZNF667, KLC4, TPBGL, MISP3, GPRC5B, DOCK8, MOSPD1, BMF, FBLIM1, TSC22D3, FAT3, CDC25B, BOLA1, PROSER3, GMPR, CPEB3, SPACA9, GPR65, NFIA, CEP250, PKIB, SRGAP3, PIERCE1, PLXNB3, GALC, CBX2, CNNM2, CALCOCO1, ITGA6, GET1, FRY, VSIG10, SRL, FAM222A, AGO4, ATP6V0A1, NFATC2, TTC7A, GADD45G, RGS18, STARD9, GLDC, MCM7, LPXN, FRAT2, EPOR, SNTA1, MAST1, TGFBR2, HACD4, CD93, LRRC39, GPR162, HABP4, STXBP5, ATOSA, CDC6, PGBD5, KNOP1, CHEK1, TNS1, STX17, MCOLN1, CHEK2, OPHN1, DDI2, RETNLB, HAVCR2, ADRB2, IQGAP2, DKK2, TIMP2, METRNL, FIRRM, TBC1D31, TBC1D2, MAP3K9, CASP9, KIAA0586, ARHGEF6, WDHD1, SPEG, EPAS1, BBS10, DIO2, ATP5IF1, MEF2C, RAB3IL1, TMEM18, ARL11, WWP1, PFKFB2, STEAP3, TMEM141, VPS13C, POLG2, SESN1, PAQR7, KLHL21, C6orf62, DNAAF4, ADCY7, ACOT1, CYP2S1, RAPGEF3, KLF2, PLEKHG3, KLF4, APOBEC1, ST6GAL1, B3GNT8, GOT1, TRIB3, CBX7, NRP1, TNRC6B, NANOS1, AMACR, RGS2, MOCOS, ZNF286A, EXO1, SLC45A4, PCP4L1, TSEN2, VASH2, TBC1D22A, ZBTB20, MLH3, GPT2, FAM234B, DENND2C, SESN3, KIAA1217, LRRC66, KLHL42, BCAR3, REV3L, ABCG2, PRAM1, ARFGEF3, CIRBP, RASA3, TMEM37, LBX2, H2AZ2, DBP, GCNT1, BAIAP2, CYP27A1, ARHGAP24, ABTB1, DNMT1, IRF2BP2, PDGFC, EEF2K, NFATC1, GALNT9, TCHP, SSBP3, ESR1, ERP29, LRIG3, IMPA2, MBD4, MSRB2, PRKAG2, FIGNL1, ID4, ATP23, TMEM64, H1-2, SYNGR1, GPR34, GANC, PRSS36, GNPDA1, MNT, TCP11L2, PELI2, KYAT1, ZNF704, MAN1C1, LAT2, LYL1, FOXRED2, SATB2, FGF11, SNX30, TMEM82, TPCN1, PGM2L1, GBA2, ZNF235, ZBTB38, YPEL3, SIGIRR, MANBA, TTC28, ZDHHC14, ARHGAP18, MAP2K6, MCM2, HIP1, FBXO32, SLC26A11, UNG, THBD, PAOX, TMEM65, CD28, NXPH3, POFUT3, RNASEL, SLCO2B1, KIF5A, PGAP6, EGR3, IFTAP, ADCY9, GAB3, GMNN, HPGD, CERK, HMGA2, UBE2T, CROT, SERTAD4, FMO5, WASF1, TEF, ANKH, PPARG, PTPN22, MBNL1, RAB19, JMY, FBXO21, GDPD5, GPR157, KIFC2, ALMS1, RCBTB2, ASPA, SCN3B, TP53INP1

Column: Table_5.XLSX-Orthologous-downreg-Unnamed_5
Caption: Click here for additional data file
Genes (526): CEBPA, TMEM64, GALNT9, ADSS1, AMOT, SKI, SNX24, TPBGL, MSH2, GPD1L, PAQR7, FAT3, GCNT1, IMPA2, BBC3, GABPB1, FBXO21, ENTPD1, DTL, EGR3, TMEM82, OPHN1, FGD4, ADD3, CDS2, LRRC66, MXD4, ARHGAP19, TNRC6B, RASA3, GANC, GPR160, PIK3R2, ARHGAP45, ABCD2, TNS1, PCYT1A, ABCD4, ZNF235, GLCCI1, OXNAD1, CYP27A1, TCP11L2, DNAJC9, EPB41L1, TMEM71, FGF11, TMEM65, PMP22, EPOR, ZBTB20, CGNL1, CBX8, ARHGAP18, TMEM141, SLC37A2, FOXRED2, NPHP1, ZFP30, HIP1, SESN1, RASGRP3, TBC1D16, CARD11, TSC22D3, SYNE1, RAB11FIP5, MCM6, MIS18A, USP2, ECHDC3, EXO1, B3GNT8, ZDHHC14, ATP5IF1, MANBA, PASK, GPR65, DEPTOR, DGKG, STX17, BCAR3, ZBTB38, TRIB3, STARD9, FRY, GALNT15, MLH3, ALMS1, KIF5A, CDCA8, HACD4, NUMA1, SESN3, HABP4, UBE2T, HPGD, KYAT1, STEAP3, KIF5C, SLC7A4, L3MBTL3, WASF1, SNTA1, DNMT1, MAP2K6, MAP3K9, CDC25B, CTDSP2, RNF150, PSTK, PLEKHM1, ID4, TBX6, TMEM144, LYL1, ADCY7, TEF, MCOLN1, H1-2, LPXN, ACOT4, SNX30, RAB4A, MBD4, MNT, KCNJ16, PLXDC1, CBX7, TCHP, SACK1F, LRRC39, VASH2, TGFBR2, ARL11, DNMT3A, LRIG3, GALNT12, FBLIM1, BRCA1, MTSS1, PLEKHG3, SEC22C, LRRC56, WEE1, NBEAL2, KIF23, FAABTP, CNNM2, MAN1C1, MKRN1, KIAA0586, PELI2, JMY, TTC28, KIAA0513, DCHS1, CRADD, ZNF667, PTPN18, SMPD3, LRRC17, BOLA1, GPR155, WDPCP, ZNF704, KLHL21, SLCO2B1, ARHGEF4, WDHD1, DNAJC28, NXPH3, AGO4, SOD1, IRF2BP2, SYNGR1, CEP250, DNAAF4, KLF4, NR1D2, PPFIA4, LPIN1, ICA1, MRGPRE, MBP, HMGA2, ATP6V0A1, OXLD1, PHKA2, PGBD5, ANKMY2, MSRB2, TFDP2, MFNG, RIN1, ACOT2, ABTB1, NFIC, ALDH9A1, SELENBP1, E2F2, CXCR4, CELSR1, IFT74, CD28, CCPG1, CHEK1, PDGFC, TBC1D31, CCDC171, LAT2, HAVCR2, MIS18BP1, ABCG2, GPR34, CEP164, HS3ST1, SOX4, P2RY1, PAOX, SRL, GNA12, ACAA2, GPR162, WWC1, PDCD4, GYG1, SETD7, PKIB, P2RX7, GTF2I, SLC25A13, ZNF157, ITGA6, BBS10, ESR1, MAN2A2, FBXO10, KIF15, CDC6, XPR1, AMACR, DIO2, TBC1D22A, DDI2, TSEN2, KIFC2, VSIG10, SCN3B, CDCA7, CALCOCO1, ARVCF, HYAL1, EEF2K, COMT, B4GALT4, HDAC5, RGS18, PLAU, ASB4, CCSAP, DBP, CROT, BACH2, L3HYPDH, MIB2, ACOT1, PITPNC1, ATP23, SUSD3, GDPD5, BMF, RGS2, ZNF219, ING4, NEURL2, SNCAIP, SERTAD4, DENND2C, SH2D1B, IGF1, IVNS1ABP, MICAL1, TMEM154, WWP1, PGAP6, EPS8, CERK, REV3L, RTTN, DKK2, HTRA3, TSPYL4, CRYL1, IL6ST, CNR2, SLC2A5, PTPN22, PPARG, GADD45G, CYP2S1, PLXNA2, TRIM37, POLR3G, TBC1D4, GNPDA1, VAMP1, GET1, GPD1, RELL1, ZFAND4, GMPR, TMEM18, TLE1, NRP1, CD180, ZKSCAN4, FAM222A, MOCOS, SRGAP3, CTNNBIP1, TIMP2, MEF2C, GPR157, METTL27, RAPGEF3, SFI1, SGSH, LMO2, FBXL16, ANGPTL6, SIGIRR, TTC7A, CELF2, ANGPTL4, KLC4, APH1B, ZFP36L1, ANKS6, CXCR3, TMEM86A, FADS1, USF2, TUT4, SMARCA2, PRAM1, MASP2, GALC, RAB6B, GPRC5C, PCK2, BANK1, CAMSAP3, RNASEL, PADI3, SLC43A2, RASSF3, H2AZ2, RAB19, ARMC2, CHN2, PNPLA7, GPT2, HIBCH, UNG, FAM234B, ERP29, HOXA7, FMO5, ZFYVE28, MTX3, FRAT2, EYA1, CDCA7L, NFIA, ST6GAL1, LBX2, SLC25A35, MKNK2, MEF2D, SLC2A8, KAT6B, CBX2, ARMC9, ADCY9, MOSPD1, POLG2, KLF2, ACP6, ETFBKMT, ACRBP, ARFGEF3, WDR19, CD93, PLXNB3, KLHL42, PRKAG2, YPEL3, KIAA0930, RETNLB, NEDD4L, SIRT3, PDXK, CHST3, APOBEC1, ITGB5, PGM2L1, H2BC11, SZRD1, HFE, CEP19, IRAG2, RGS1, CHEK2, CRACR2B, B4GALT1, HSCB, ARHGAP24, ZNF286A, METRNL, MCM2, IQGAP2, SLC29A3, THSD1, PANK1, SLC17A5, ARHGEF6, TPCN1, DHCR7, ACOX3, SH2D3C, HHEX, ADRB2, TBC1D2, PKD1L2, CD300A, EPAS1, TNFRSF21, NDUFAF7, SLC45A4, KIF3A, CIRBP, IL17RC, SMAGP, RHOD, PDZD7, GAB3, MAP3K12, ZNF250, MBNL1, ARHGAP25, PTPDC1, DYRK3, POFUT3, GLDC, TP53INP1, PRSS36, MAFB, SNX5, TMEM158, RCBTB2, MGMT, TNNI2, ATOSA, HYI, C5AR2, MCM7, ZFYVE26, GBA2, GAS6, CDKN2C, XRCC3, BAIAP2, FBXO32, PFKFB2, ACSS1, NFATC1, THBD, VPS13C, NFATC2, CASP9, DHFR2, FIGNL1, KIFC3, DOCK8, SPEG, TJP3, PCP4L1, DHFR, FRAT1, SATB2, STXBP5, MAST1, CCND1, GPRC5B, SUOX, AQP11, EMC8, GMNN, LRRN3, NANOS1, IL16, CPEB3, CFAP210, ASPA, GOT1, SOCS6, SLC6A8, MMS22L, KNOP1, KIAA1217, IQCE, TMEM37, ANKH, TSPAN4, CLPB, RAB3IL1, ATP6V0D2, NBR1, EYA4, SSBP3, SLC26A11, MTFP1, IER5L, MTMR10, KMT5C
